Paper: PMC3017615
Gene lists read by software from the paper's tables and supplementary files (Rummagene). Names were converted to human gene symbols, whatever the organism studied; row order is not kept.

Column: supp_gkq774_Supplementary_Table_6.xls-Sheet1-Unnamed_1
Caption: Supplementary Data
Genes (60): ABCA1, ABCB1, ADCYAP1, B3GALT5, BAX, BDNF, CAV2, CD34, CDH11, CDK10, CEBPA, CRK, CSF1, CTLA4, CTSD, DCC, DDIT3, DDR2, EGR4, EPHA1, EPHB1, EPHX1, ERG, ETS1, FOSL2, GLI3, HLA-DOA, HOXB2, HS3ST2, ICA1, IL12B, IL4, IL6, ITGA6, KDR, L1CAM, MMP2, MMP9, MUC1, NOS2, NRAS, NTRK3, OPCML, PDE1B, PITX2, PPAT, PTK7, PTPRH, PYCARD, RARA, RET, SEMA3F, SHH, SLC14A1, TFPI2, TFRC, TYK2, UBA52, WEE1, WNT2B

Column: supp_gkq774_Supplementary_Table_6.xls-Sheet1-Unnamed_2
Caption: Supplementary Data
Genes (52): ADCYAP1, ALPL, APOC1, ASCL1, B3GALT5, BMPR2, CCND1, CDC25B, CDK10, CTSH, DAB2IP, DCC, DDR1, DNMT3B, EPHA5, EPHX1, ERCC1, FANCF, FER, FLI1, FLT3, GADD45A, GPX3, HDAC11, IGFBP2, IL4, IRAK1, JAK2, LAMC1, LIF, LRRC32, LRRK1, MME, MOS, MPL, NTRK3, OAT, OPCML, PLAU, PTPRH, RAN, RARA, RHOC, SHH, SMAD4, SNURF, SPDEF, SYK, TGFBR3, TIMP2, TNFRSF10B, WEE1

Column: supp_gkq774_Supplementary_Table_6.xls-Sheet1-Unnamed_3
Caption: Supplementary Data
Genes (108): ABCA1, ABCB1, ACVR2B, ADCYAP1, AFDN, AOC3, ASCL1, BCAM, BCL2L2, BLK, BMP2, BMPR2, BSG, BTK, CCND1, CD81, CD9, CDH11, CEBPA, CHI3L2, COL1A1, CPA4, CREB1, CSF1, CTSL, CYP2E1, DAB2IP, DCC, DDB2, EGFR, ELL, EPHB3, EPM2A, ERCC6, ESR1, FABP3, FGF2, FGF7, FN1, FRZB, GABRA5, GLI3, GP1BB, HLA-DOA, HLA-DRA, HOXB2, ICAM1, ID1, IGF1, IGF2, IGFBP6, IHH, IL17RB, IL6, ITGA6, ITGB4, ITPR2, JUNB, KLK10, KRT1, LIG3, LOX, LYN, MFAP4, MMP2, MMP3, MMP7, MPL, MPO, MYBL2, MYOD1, NEFL, NFKB1, NGF, NGFR, NOS3, NOTCH4, NQO1, NRG1, NTRK2, NTRK3, PDGFRA, PHLDA2, PI3, PITX2, PKD2, PRSS1, PXN, RAB32, RET, SEMA3A, SFRP1, SHH, SLC14A1, SNCG, SPARC, SPDEF, TFRC, TGFBR3, TJP1, TNFSF8, TRDMT1, TSG101, TWIST1, WNT2B, WT1, XIAP, XRCC1

Column: supp_gkq774_Supplementary_Table_6.xls-Sheet1-Unnamed_4
Caption: Supplementary Data
Genes (64): ABCC5, AFDN, ALPL, BDNF, BSG, CCND1, CD34, CD82, CD9, CDH11, CDK10, CDKN1B, CEBPA, CREB1, DAB2IP, DAPK1, DDIT3, DDR2, DLG3, E2F5, EGR4, ELK1, EPHA1, EPS8, ERG, FGF2, FLT3, FN1, GPX3, HDAC1, HLA-DPB1, HOXA11, HOXB2, HS3ST2, IL12B, IL17RB, ITPR2, JAK3, KIT, L1CAM, LOX, MME, MMP19, MMP9, MOS, MPL, NEO1, NFKB1, NFKB2, PDGFRB, PITX2, PKD2, PLAU, PLSCR3, PXN, PYCARD, RARA, SEMA3A, SEMA3F, SMO, SPARC, SPDEF, TRDMT1, TUBB3

Column: supp_gkq774_Supplementary_Table_6.xls-Sheet1-Unnamed_5
Caption: Supplementary Data
Genes (98): ABCA1, ABCB1, ABCC5, AFDN, APOC1, ASCL1, BAX, BMPR2, BSG, CAV2, CD82, CD9, CDC25B, CDK10, CDKN1B, CREB1, CRK, CSF1, CTLA4, CTSD, CTSH, DAPK1, DDR1, DLG3, DNMT3B, E2F5, ELK1, EPHA5, EPHB1, EPS8, ERCC1, ETS1, FANCF, FER, FGF2, FLI1, FN1, FOSL2, GADD45A, GLI3, HDAC1, HDAC11, HLA-DOA, HLA-DPB1, HOXA11, ICA1, IGFBP2, IL17RB, IL6, IRAK1, ITGA6, ITPR2, JAK2, JAK3, KDR, KIT, LAMC1, LIF, LOX, LRRC32, LRRK1, MMP19, MMP2, MUC1, NEO1, NFKB1, NFKB2, NOS2, NRAS, OAT, PDE1B, PDGFRB, PKD2, PLSCR3, PPAT, PTK7, PXN, RAN, RARA, RET, RHOC, SEMA3A, SLC14A1, SMAD4, SMO, SNURF, SPARC, SYK, TFPI2, TFRC, TGFBR3, TIMP2, TNFRSF10B, TRDMT1, TUBB3, TYK2, UBA52, WNT2B

Column: supp_gkq774_Supplementary_Table_6.xls-Sheet1-Unnamed_6
Caption: Supplementary Data
Genes (136): ACVR1, ACVR2B, ADAMTS12, AFDN, APOC1, B3GALT5, BCAP31, BDNF, BLK, BMPR2, BSG, BTK, CAV2, CCL3, CCND1, CCND3, CD34, CD44, CD81, CD82, CD9, CDH1, CDH3, CDK10, CEBPA, COL1A1, CREB1, CRK, CTLA4, CTSD, DAB2IP, DAPK1, DLG3, E2F5, EFNB3, EGR4, EIF2AK2, ELL, EPHA2, EPHA5, EPHX1, EPM2A, EPO, EPS8, ERG, FABP3, FANCF, FASTK, FGF2, FGF8, FGFR2, FLI1, FN1, FOSL2, FRK, FZD7, GABRG3, GPX1, GSTM2, HIC1, HLA-DOA, HLA-F, HOXA5, HOXB2, HS3ST2, ICA1, IGF2, IGFBP2, IGFBP6, IKZF1, IL17RB, IL2, IL4, ITGB4, ITPR2, KCNQ1, KDR, KLK10, KLK11, L1CAM, LEFTY2, LIG3, LOX, LRRC32, LRRK1, MMP7, MMP9, MPO, MXI1, MYBL2, NDN, NEFL, NFKB1, NFKB2, NGFR, NOS2, NRAS, NRG1, NTRK2, NUCLEOLIN, OPCML, PCDH1, PDE1B, PDGFRA, PDGFRB, PHLDA2, PITX2, PKD2, PLA2G2A, PLAT, PTPRH, PURA, PXN, RAB32, RAP1A, RBL2, SEMA3A, SEMA3B, SEMA3F, SMARCB1, SNURF, SPARC, TFAP2C, TFF1, TFPI2, TGFB2, TGFBR3, THBS2, TNFSF10, TP73, TRDMT1, TRPM5, UBA52, UGT1A1, VAMP8, XRCC1

Column: supp_gkq774_Supplementary_Table_6.xls-Sheet1-Unnamed_7
Caption: Supplementary Data
Genes (126): ACVR1, ADAMTS12, AOC3, APOC1, ASCL1, BAX, BCAM, BCAP31, BCL2L2, BMP2, CCL3, CCND3, CD44, CD82, CDH1, CDH3, CEBPA, CHI3L2, CPA4, CTSL, CYP2E1, DAPK1, DDB2, DDIT3, DDR2, DLG3, E2F5, EFNB3, EGFR, EIF2AK2, EPHA1, EPHA2, EPHA5, EPHB1, EPHB3, EPO, EPS8, ERCC6, ESR1, ETS1, FANCF, FASTK, FGF7, FGF8, FGFR2, FLI1, FRK, FRZB, FZD7, GABRA5, GABRG3, GP1BB, GPX1, GSTM2, HIC1, HLA-DOA, HLA-DRA, HLA-F, HOXA5, HOXB2, ICAM1, ID1, IGF1, IGFBP2, IHH, IKZF1, IL12B, IL2, JUNB, KCNQ1, KLK11, KRT1, LEFTY2, LRRC32, LRRK1, LYN, MFAP4, MMP3, MPL, MUC1, MXI1, MYOD1, NDN, NFKB2, NGF, NOS3, NOTCH4, NQO1, NUCLEOLIN, PCDH1, PDGFRB, PI3, PITX2, PLA2G2A, PLAT, PPAT, PRSS1, PTK7, PURA, PYCARD, RAP1A, RARA, RBL2, SEMA3B, SFRP1, SMARCB1, SNCG, SNURF, SPDEF, TFAP2C, TFF1, TGFB2, THBS2, TJP1, TNFSF10, TNFSF8, TP73, TRPM5, TSG101, TWIST1, TYK2, UGT1A1, VAMP8, WEE1, WT1, XIAP

Column: supp_gkq774_Supplementary_Table_6.xls-Sheet1-Unnamed_8
Caption: Supplementary Data
Genes (128): ABCC5, ACVR1, ACVR2B, ADAMTS12, ALPL, APOC1, B3GALT5, BCAP31, BLK, BMPR2, BTK, CAV2, CCL3, CCND3, CD44, CD81, CDH1, CDH11, CDH3, CDKN1B, COL1A1, CRK, CTLA4, CTSD, DDIT3, DDR2, EFNB3, EIF2AK2, ELK1, ELL, EPHA1, EPHA2, EPHA5, EPHX1, EPM2A, EPO, FABP3, FANCF, FASTK, FGF8, FGFR2, FLI1, FLT3, FOSL2, FRK, FZD7, GABRG3, GPX1, GPX3, GSTM2, HDAC1, HIC1, HLA-DOA, HLA-DPB1, HLA-F, HOXA11, HOXA5, ICA1, IGF2, IGFBP2, IGFBP6, IKZF1, IL12B, IL2, IL4, ITGB4, JAK3, KCNQ1, KDR, KIT, KLK10, KLK11, LEFTY2, LIG3, LRRC32, LRRK1, MME, MMP19, MMP7, MOS, MPL, MPO, MXI1, MYBL2, NDN, NEFL, NEO1, NGFR, NOS2, NRAS, NRG1, NTRK2, NUCLEOLIN, OPCML, PCDH1, PDE1B, PDGFRA, PHLDA2, PLA2G2A, PLAT, PLAU, PLSCR3, PTPRH, PURA, PYCARD, RAB32, RAP1A, RARA, RBL2, SEMA3B, SMARCB1, SMO, SNURF, SPDEF, TFAP2C, TFF1, TFPI2, TGFB2, TGFBR3, THBS2, TNFSF10, TP73, TRPM5, TUBB3, UBA52, UGT1A1, VAMP8, XRCC1

Column: supp_gkq774_Supplementary_Table_6.xls-Sheet1-Unnamed_9
Caption: Supplementary Data
Genes (174): ABCA1, ABCB1, ABCC5, ACVR1, ADAMTS12, AFDN, AOC3, BCAM, BCAP31, BCL2L2, BMP2, BMPR2, BSG, CAV2, CCL3, CCND3, CD44, CD9, CDC25B, CDH1, CDH3, CDK10, CDKN1B, CEBPA, CHI3L2, CPA4, CREB1, CRK, CSF1, CTLA4, CTSD, CTSH, CTSL, CYP2E1, DDB2, DDIT3, DDR1, DDR2, DNMT3B, EFNB3, EGFR, EIF2AK2, ELK1, EPHA1, EPHA2, EPHB3, EPO, ERCC1, ERCC6, ESR1, FASTK, FER, FGF2, FGF7, FGF8, FGFR2, FN1, FOSL2, FRK, FRZB, FZD7, GABRA5, GABRG3, GADD45A, GLI3, GP1BB, GPX1, GSTM2, HDAC1, HDAC11, HIC1, HLA-DPB1, HLA-DRA, HLA-F, HOXA11, HOXA5, HOXB2, ICA1, ICAM1, ID1, IGF1, IHH, IKZF1, IL12B, IL17RB, IL2, IL6, IRAK1, ITGA6, ITPR2, JAK2, JAK3, JUNB, KCNQ1, KDR, KIT, KLK11, KRT1, LAMC1, LEFTY2, LIF, LOX, LYN, MFAP4, MMP19, MMP2, MMP3, MPL, MXI1, MYOD1, NDN, NEO1, NFKB1, NGF, NOS2, NOS3, NOTCH4, NQO1, NRAS, NUCLEOLIN, OAT, PCDH1, PDE1B, PI3, PITX2, PKD2, PLA2G2A, PLAT, PLSCR3, PRSS1, PURA, PXN, PYCARD, RAN, RAP1A, RBL2, RET, RHOC, SEMA3A, SEMA3B, SFRP1, SLC14A1, SMAD4, SMARCB1, SMO, SNCG, SPARC, SPDEF, SYK, TFAP2C, TFF1, TFPI2, TFRC, TGFB2, TGFBR3, THBS2, TIMP2, TJP1, TNFRSF10B, TNFSF10, TNFSF8, TP73, TRDMT1, TRPM5, TSG101, TUBB3, TWIST1, UBA52, UGT1A1, VAMP8, WEE1, WNT2B, WT1, XIAP

Column: supp_gkq774_Supplementary_Table_2.xls-Sheet1-Unnamed_3
Caption: Supplementary Data
Genes (788): ABCA1, ABCB1, ABCB4, ABCC2, ABCC5, ABCG2, ABL1, ABL2, ABO, ACTG2, ACVR1, ACVR1B, ACVR1C, ACVR2B, ADAMTS12, ADCYAP1, ADGRE3, ADGRF5, AFDN, AFF3, AFP, AGTR1, AGXT, AHR, AIM2, AKT1, ALK, ALOX12, ALPL, AOC3, APBA1, APBA2, APC, APOA1, APOC1, APOC2, APP, AR, ARAF, AREG, ARHGAP9, ARHGDIB, ARNT, ASB4, ASCL1, ASCL2, ATP10A, AXIN1, AXL, B3GALT5, BAX, BCAM, BCAP31, BCL2A1, BCL2L2, BCL3, BCL6, BCR, BDNF, BGN, BIRC5, BLK, BMP2, BMP3, BMP4, BMP6, BMPR1A, BMPR2, BRCA1, BSG, BTK, C4B, CADM1, CADM4, CALCA, CAPG, CASP10, CASP2, CASP3, CASP6, CASP8, CAV1, CAV2, CAVIN3, CCKAR, CCKBR, CCL3, CCN2, CCNA1, CCNC, CCND1, CCND2, CCND3, CCNE1, CCR5, CD1A, CD2, CD34, CD40, CD44, CD81, CD82, CD86, CD9, CDC25B, CDH1, CDH11, CDH13, CDH17, CDH3, CDK10, CDK16, CDK2, CDK6, CDKN1A, CDKN1B, CDKN1C, CDKN2A, CDKN2B, CEACAM1, CEBPA, CFTR, CHD2, CHFR, CHGA, CHI3L2, CLDN4, CLK1, COL18A1, COL1A1, COL1A2, COL4A3, COL6A1, COMT, COPG2, CPA4, CPNE1, CREB1, CREBBP, CRIP1, CRIPTO, CRK, CSF1, CSF1R, CSF2, CSF3, CSF3R, CSK, CSTB, CTAG1B, CTAG2, CTLA4, CTNNA1, CTNNB1, CTSD, CTSH, CTSL, CTTN, CXCL8, CXCL9, CYP1A1, CYP1B1, CYP2E1, DAB2, DAB2IP, DAPK1, DCC, DCN, DDB2, DDIT3, DDR1, DDR2, DES, DHCR24, DIO3, DIRAS3, DKC1, DLC1, DLG3, DLK1, DLL1, DMP1, DNAJC15, DNASE1L1, DNMT1, DNMT3B, DSC2, DSG1, DSP, DST, DUSP4, E2F3, E2F5, EDN1, EDNRB, EFNA1, EFNB1, EFNB3, EGF, EGFR, EGR4, EIF2AK2, ELK1, ELK3, ELL, ENC1, EPHA1, EPHA2, EPHA3, EPHA5, EPHA7, EPHA8, EPHB1, EPHB2, EPHB3, EPHB4, EPHB6, EPHX1, EPM2A, EPO, EPS8, ERBB2, ERBB3, ERBB4, ERCC1, ERCC3, ERCC6, ERG, ERGIC3, ERN1, ESR1, ESR2, ETS1, ETS2, ETV1, ETV6, EVI2A, EXT1, EYA4, F2R, FABP3, FANCA, FANCE, FANCF, FANCG, FAS, FASTK, FER, FES, FGF1, FGF12, FGF2, FGF3, FGF5, FGF6, FGF7, FGF8, FGF9, FGFR1, FGFR2, FGFR3, FGFR4, FGR, FHIT, FHL1, FLI1, FLT1, FLT3, FLT4, FMR1, FN1, FOLR1, FOSL2, FRK, FRZB, FYN, FZD7, FZD9, G6PD, GABRA5, GABRB3, GABRG3, GADD45A, GALR1, GAS1, GAS7, GATA6, GDF10, GFAP, GFI1, GJB2, GLA, GLI2, GLI3, GML, GNAS, GNG7, GNMT, GP1BB, GPATCH3, GPC3, GPX1, GPX3, GRB10, GRB7, GRPR, GSTM1, GSTM2, GSTP1, GUCY2D, GUCY2F, HBEGF, HCK, HDAC1, HDAC11, HDAC5, HDAC6, HDAC7, HDAC9, HFE, HGF, HHIP, HIC1, HIC2, HIF1A, HLA-DOA, HLA-DOB, HLA-DPA1, HLA-DPB1, HLA-DQA2, HLA-DRA, HLA-F, HLF, HLTF, HOXA11, HOXA5, HOXA9, HOXB13, HOXB2, HOXC6, HPN, HPSE, HS3ST2, HSD17B12, HSPA2, HTR1B, HTR2A, IAPP, ICA1, ICAM1, ID1, IFNG, IFNGR1, IFNGR2, IGF1, IGF1R, IGF2, IGF2R, IGFBP1, IGFBP2, IGFBP3, IGFBP5, IGFBP6, IGFBP7, IHH, IKZF1, IL10, IL11, IL12A, IL12B, IL13, IL16, IL17RB, IL18BP, IL1A, IL1B, IL1RN, IL2, IL3, IL4, IL6, IMPACT, INHA, INS, INSR, IRAK1, IRAK3, IRF5, IRF7, ISL1, ITGA2, ITGA6, ITGB1, ITGB4, ITK, ITPR2, ITPR3, JAG1, JAG2, JAK2, JAK3, JUNB, KCNK4, KCNQ1, KDR, KDSR, KIT, KLF5, KLK10, KLK11, KRAS, KRT1, KRT13, KRT5, L1CAM, LAMB1, LAMC1, LAT, LCK, LCN2, LEFTY2, LIF, LIG3, LIG4, LIMK1, LMO1, LMO2, LMTK1, LMTK2, LOX, LRP2, LRRC32, LRRK1, LTA, LTB4R, LYN, MAD2L1, MAF, MAGEA1, MAGEC3, MAGEL2, MALT1, MAP2K6, MAP3K1, MAP3K8, MAP3K9, MAPK10, MAPK12, MAPK14, MAPK4, MAPK9, MAS1, MATK, MBD2, MC2R, MCAM, MCC, MCF2, MCM2, MCM6, MECOM, MECP2, MEST, MET, MFAP4, MGMT, MKRN3, MLF1, MLH1, MLH3, MLLT3, MLLT6, MME, MMP1, MMP10, MMP14, MMP19, MMP2, MMP3, MMP7, MMP8, MMP9, MOS, MPL, MPO, MSH2, MSH3, MST1R, MT1A, MTA1, MUC1, MUSK, MXI1, MYB, MYBL2, MYCL, MYCN, MYH11, MYLK, MYOD1, NAT2, NBL1, NDN, NEFL, NEO1, NES, NEU1, NFKB1, NFKB2, NGF, NGFR, NID1, NKX3-1, NNAT, NOD2, NOS2, NOS3, NOTCH1, NOTCH2, NOTCH3, NOTCH4, NPR2, NPY, NQO1, NR2F6, NRAS, NRG1, NTRK1, NTRK2, NTRK3, NTSR1, NUCLEOLIN, OAT, ODC1, OGG1, ONECUT2, OPCML, OSM, P2RX7, PADI4, PALM2AKAP2, PARM1, PARP1, PAX6, PCDH1, PDE1B, PDGFA, PDGFB, PDGFRA, PDGFRB, PDX1, PECAM1, PEG10, PEG3, PENK, PGF, PGR, PHLDA2, PI3, PIK3R1, PITX2, PKD2, PLA2G2A, PLAAT1, PLAGL1, PLAT, PLAU, PLAUR, PLG, PLS3, PLSCR3, PLXDC1, PLXDC2, PMP22, PODXL, POMC, PPARD, PPARG, PPAT, PPP2R1B, PRDM2, PRKAR1A, PROK2, PROM1, PRSS1, PRSS50, PRSS8, PSCA, PSIP1, PTCH1, PTCH2, PTEN, PTGS1, PTGS2, PTH1R, PTHLH, PTK2, PTK2B, PTK6, PTK7, PTPN6, PTPRF, PTPRG, PTPRH, PTPRO, PURA, PXN, PYCARD, RAB32, RAD50, RAD54B, RAF1, RAN, RAP1A, RARA, RARB, RARRES1, RASA1, RASGRF1, RASSF1, RBL2, RBP1, RET, RHOC, RHOH, RIPK1, RIPK2, RIPK3, RIPK4, ROR1, ROR2, RRAS, RUNX1T1, RUNX3, RYK, S100A12, S100A2, S100A4, SCGB3A1, SEMA3A, SEMA3B, SEMA3C, SEMA3F, SERPINA5, SERPINB2, SERPINB5, SERPINE1, SEZ6L, SFN, SFRP1, SFTPA1, SFTPB, SFTPC, SFTPD, SGCE, SH3BP2, SHB, SHH, SIN3B, SIRPA, SKI, SLC14A1, SLC22A2, SLC22A3, SLC5A5, SLC5A8, SLC67A1, SLC6A8, SLIT2, SMAD2, SMAD4, SMARCA4, SMARCB1, SMO, SNCG, SNRPN, SNURF, SOD3, SOX1, SOX17, SOX2, SPARC, SPDEF, SPI1, SPP1, SRC, SRPK3, ST6GAL1, STAT5A, STK11, SYK, TAL1, TBX1, TCF4, TCF7L2, TDG, TEK, TERT, TES, TESK2, TFAP2C, TFDP1, TFE3, TFF1, TFF2, TFPI2, TFRC, TGFA, TGFB1, TGFB2, TGFB3, TGFBI, TGFBR3, THBS1, THBS2, THPO, THY1, TIAM1, TIE1, TIMP1, TIMP2, TIMP3, TJP1, TJP2, TK1, TM7SF3, TMEFF1, TMEFF2, TMEM63A, TMPRSS4, TNC, TNF, TNFRSF10A, TNFRSF10B, TNFRSF10C, TNFRSF10D, TNFRSF1A, TNFRSF1B, TNFSF10, TNFSF8, TNK1, TP73, TRAF4, TRDMT1, TRIM29, TRIP6, TRPM5, TSC2, TSG101, TUBB3, TUSC3, TWIST1, TYK2, TYRO3, UBA52, UGT1A1, UGT1A7, UNG, USP29, VAMP7, VAMP8, VAV1, VAV2, VBP1, VCAN, VEGFB, VIM, WEE1, WNT1, WNT10B, WNT2, WNT2B, WNT5A, WNT8B, WRN, WT1, XIAP, XPC, XRCC1, XRCC2, YES1, ZAP70, ZIM2, ZIM3, ZMYND10, ZNF215, ZNF264, ZP3

Column: supp_gkq774_Supplementary_Table_1.xls-Sheet1-Unnamed_1
Caption: Supplementary Data
Genes (20): BMPR2, CD34, CDH11, CHGA, DCC, DDR1, DSC2, EPM2A, EYA4, FER, GAPDH, HOXA11, HS3ST2, L1CAM, LAMC1, MET, MMP9, RAN, SPDEF, ZIM3

Column: supp_gkq774_Supplementary_Table_7.xls-Sheet1-Supplementary_Table_7_List_of_de_novo_methylated_genes_by_DNMTs_that_are_known_to_be_hypermethylated_in_cancer
Caption: Supplementary Data
Genes (406): ABCB1, ABCG2, ABL1, ADAM23, ADAMTS1, ADAMTS5, ADRA1B, AHR, AKAP12, ALDH1A3, ALX3, ALX4, ANXA5, APAF1, APBA1, APBA2, APC, AR, AREG, ATM, BCL2, BCL2L10, BCL7A, BDNF, BEX1, BMP2, BNIP3, BNIP3L, BRCA1, BRCA2, CA9, CACNA1G, CADM1, CALCA, CASP3, CASP8, CAV1, CAV2, CAVIN3, CCN2, CCNA1, CCND1, CCND2, CD19, CD38, CD44, CD79B, CDC6, CDCP1, CDH1, CDH13, CDH15, CDH2, CDH3, CDH4, CDKN1A, CDKN1B, CDKN1C, CDKN2A, CDKN2B, CDKN2D, CDX1, CDX2, CEBPA, CEBPD, CFLAR, CFTR, CHFR, CIITA, CITED4, CLCA2, CLDN3, CLDN5, COL1A1, COL1A2, COMT, CRABP1, CRY1, CSRP1, CST6, CTNNB1, CTSL, CXCR4, CYGB, CYP1A1, CYP1B1, CYP27B1, DAB2, DAB2IP, DACT1, DAPK1, DAZ1, DCC, DDB2, DIABLO, DIO2, DIRAS3, DKK1, DKK3, DLC1, DLEC1, DNAJC15, DPP4, DSC3, DUSP6, ECRG4, EDN1, EDNRB, EEF1A2, EFNA5, EGFL7, EGFR, EGR4, EMP3, ENG, EPB41L3, EPHB2, EPHX3, ESR1, ESR2, ETV6, EXT1, EYA4, F2R, FABP3, FADS1, FANCF, FAS, FBN2, FHIT, FLNC, FN1, FOLH1, FOXE1, FSD1, FST, FYN, G0S2, GADD45A, GADD45G, GATA4, GATA5, GFAP, GJA1, GJB1, GJB2, GNAT1, GPR150, GPR37, GPX3, GREM1, GRM7, GSK3B, GSTP1, HAND1, HCK, HHIP, HIC1, HLA-A, HLA-B, HLA-C, HLA-DRB1, HLTF, HNF1B, HOXA11, HOXA9, HOXB13, HOXB5, HOXD11, HPGD, HRAS, HRK, HS3ST2, HSD17B4, HTR1B, ICAM1, ID4, IGF2, IGFBP1, IGFBP2, IGFBP3, IGFBP7, IL6R, INHA, INSIG1, IRF7, IRS2, ITGA8, KISS1, KISS1R, KLK10, KRAS, LAMA3, LAMB3, LAMC2, LATS1, LATS2, LHX1, LIMS2, LMNA, LMX1A, LOX, LRP1B, LRP2, LTB4R, LZTS1, MAGEA1, MAGEA3, MAL, MARK1, MCC, MED15, MGMT, MLF1, MLH1, MME, MSH2, MSX1, MT1A, MT1G, MT3, MTHFR, MTSS1, MUC2, MUC5B, MX1, MYC, MYO18B, MYOD1, NAB2, NEFM, NELL1, NEUROG1, NF2, NID1, NID2, NKX2-8, NKX3-1, NMU, NNAT, NPTX1, NPTX2, NQO1, NR0B2, NR3C1, NR4A2, NT5E, NTS, NTSR1, OPCML, OTUD4, PAX3, PAX5, PAX6, PCDH10, PCDH20, PCDHGB7, PCSK6, PDLIM4, PEG3, PENK, PER1, PER2, PGR, PIK3CG, PITX2, PLAAT1, PLAGL1, PLAU, PLEKHG5, PLIN2, POU2AF1, POU2F3, POU3F1, PPIC, PPP1R13B, PRDM2, PRDX2, PRG2, PRIMA1, PRKN, PRSS21, PRTFDC1, PRY, PTEN, PTGIS, PTGS2, PTPN6, PTPRG, PTPRO, PYCARD, RAB32, RARA, RARB, RARRES1, RASGRF1, RASGRF2, RASSF1, RASSF2, RASSF4, RASSF5, RB1, RBMY1A1, RBP1, RBP4, RECK, RGS2, RIPK3, ROBO1, RORA, RPRM, RTL8C, RUNX3, S100A2, S100A6, SCGB3A1, SCRN1, SDC4, SEMA3B, SERPINB5, SERPINB6, SFN, SFRP1, SFRP2, SFRP4, SFRP5, SLC19A1, SLC1A2, SLC5A5, SLC5A8, SLIT1, SLIT2, SLIT3, SNAI1, SNCG, SOCS1, SOCS2, SOCS3, SOX18, SPARC, SPI1, SPINT2, SRY, SST, ST14, STAT1, STK11, SULF1, SULT1A1, SVIL, SYK, TAC1, TBX3, TCEAL7, TCF20, TERT, TFAP2C, TFF1, TFPI2, TGFBR1, TGFBR2, THBD, THBS1, THBS2, THBS4, TIMP1, TIMP2, TIMP3, TIMP4, TJP2, TLL1, TMEFF2, TNFRSF10A, TNFRSF10B, TNFRSF10C, TNFRSF10D, TNFRSF25, TNFSF9, TP53, TP73, TSC1, TSC2, TSHR, TUSC3, TWIST1, TYMS, UCHL1, UGT1A1, UPK1B, VCAN, VDR, VHL, VIM, WIF1, WNT7A, WRN, WT1, XAF1, XIAP, XPC, XRCC5, ZAP70, ZHX2, ZMYND10, ZNF177, ZNF559

Column: supp_gkq774_Supplementary_Table_7.xls-Sheet1-Unnamed_1
Caption: Supplementary Data
Genes (384): ABCA1, ABCC5, ACVR1, ACVR2B, ADAMTS12, ADCYAP1, ADGRE3, AFDN, AIM2, AKT1, ALPL, AOC3, APOC1, AREG, ASCL1, AXIN1, AXL, B3GALT5, BAX, BCAM, BCL2L2, BDNF, BGN, BLK, BMP2, BMPR2, BSG, BTK, CADM4, CASP10, CAV2, CCKBR, CCL3, CCNA1, CCND1, CCND3, CD34, CD44, CD81, CD82, CD9, CDC25B, CDH1, CDH11, CDH17, CDH3, CDK10, CDK2, CDKN1B, CDKN1C, CEACAM1, CEBPA, CHFR, CHGA, CHI3L2, COL18A1, COL1A1, CPA4, CREB1, CRK, CSF1, CSK, CTLA4, CTNNB1, CTSD, CTSH, CTSL, CXCL8, CXCL9, CYP2E1, DAB2IP, DAPK1, DCC, DDB2, DDIT3, DDR1, DDR2, DHCR24, DLG3, DLL1, DNMT3B, DSC2, DUSP4, E2F5, EFNB3, EGFR, EGR4, EIF2AK2, ELK1, ELK3, ELL, ENC1, EPHA1, EPHA2, EPHA5, EPHB1, EPHB3, EPHB6, EPHX1, EPM2A, EPO, EPS8, ERBB3, ERCC1, ERCC6, ERG, ESR1, ESR2, ETS1, EYA4, FABP3, FANCE, FANCF, FAS, FASTK, FER, FGF2, FGF3, FGF7, FGF8, FGFR2, FHL1, FLI1, FLT1, FLT3, FN1, FOSL2, FRK, FRZB, FZD7, FZD9, GABRA5, GABRG3, GADD45A, GAS7, GDF10, GFI1, GJB2, GLI3, GP1BB, GPX1, GPX3, GRB10, GSTM2, HDAC1, HDAC11, HDAC9, HGF, HHIP, HIC1, HIC2, HIF1A, HLA-DOA, HLA-DPA1, HLA-DPB1, HLA-DRA, HLA-F, HLF, HOXA11, HOXA5, HOXB2, HOXC6, HS3ST2, HTR2A, IAPP, ICA1, ICAM1, ID1, IFNGR1, IGF1, IGF2, IGFBP2, IGFBP3, IGFBP6, IGFBP7, IHH, IKZF1, IL11, IL12B, IL17RB, IL2, IL4, IL6, INS, INSR, IRAK1, ITGA6, ITGB4, ITK, ITPR2, ITPR3, JAK2, JAK3, JUNB, KCNQ1, KDR, KIT, KLK10, KLK11, KRT1, L1CAM, LAMC1, LEFTY2, LIF, LIG3, LIG4, LMO1, LOX, LRRC32, LRRK1, LYN, MAP2K6, MAP3K1, MAPK12, MAPK14, MCAM, MCF2, MECP2, MET, MFAP4, MLLT6, MME, MMP19, MMP2, MMP3, MMP7, MMP9, MOS, MPL, MPO, MTA1, MUC1, MXI1, MYBL2, MYCL, MYH11, MYLK, MYOD1, NDN, NEFL, NEO1, NES, NFKB1, NFKB2, NGF, NGFR, NOS2, NOS3, NOTCH3, NOTCH4, NQO1, NR2F6, NRAS, NRG1, NTRK2, NTRK3, NTSR1, NUCLEOLIN, OAT, OGG1, OPCML, P2RX7, PADI4, PARP1, PAX6, PCDH1, PDE1B, PDGFB, PDGFRA, PDGFRB, PDX1, PGF, PGR, PHLDA2, PI3, PITX2, PKD2, PLA2G2A, PLAAT1, PLAGL1, PLAT, PLAU, PLAUR, PLSCR3, PODXL, POMC, PPAT, PROK2, PRSS1, PTCH2, PTGS1, PTGS2, PTH1R, PTK2, PTK7, PTPRH, PTPRO, PURA, PXN, PYCARD, RAB32, RAD50, RAN, RAP1A, RARA, RASGRF1, RBL2, RBP1, RET, RHOC, ROR2, RUNX1T1, RYK, SEMA3A, SEMA3B, SEMA3C, SEMA3F, SEPTIN9, SERPINA5, SERPINB2, SERPINE1, SEZ6L, SFN, SFRP1, SFTPB, SH3BP2, SHH, SLC14A1, SLC5A8, SLC6A8, SMAD2, SMAD4, SMARCB1, SMO, SNCG, SNRPN, SNURF, SOX2, SPARC, SPDEF, SPP1, SRPK3, ST6GAL1, SYK, TES, TFAP2C, TFF1, TFPI2, TFRC, TGFB2, TGFBR3, THBS1, THBS2, TIMP1, TIMP2, TJP1, TJP2, TMEFF1, TMEFF2, TNFRSF10B, TNFSF10, TNFSF8, TP73, TRDMT1, TRPM5, TSG101, TUBB3, TWIST1, TYK2, TYRO3, UBA52, UGT1A1, USP29, VAMP7, VAMP8, VEGFB, WEE1, WNT2, WNT2B, WT1, XIAP, XRCC1, ZIM3, ZNF215

Column: supp_gkq774_Supplementary_Table_7.xls-Sheet1-Unnamed_2
Caption: Supplementary Data
Genes (82): AREG, BDNF, BMP2, CAV2, CCNA1, CCND1, CD44, CDH1, CDH3, CDKN1B, CDKN1C, CEBPA, CHFR, COL1A1, CTNNB1, CTSL, DAB2IP, DAPK1, DCC, DDB2, EGFR, EGR4, ESR1, ESR2, EYA4, FABP3, FANCF, FAS, FN1, GADD45A, GJB2, GPX3, HHIP, HIC1, HOXA11, HS3ST2, ICAM1, IGF2, IGFBP2, IGFBP3, IGFBP7, KLK10, LOX, MME, MYOD1, NQO1, NTSR1, OPCML, PAX6, PGR, PITX2, PLAAT1, PLAGL1, PLAU, PTGS2, PTPRO, PYCARD, RAB32, RARA, RASGRF1, RBP1, SEMA3B, SFN, SFRP1, SLC5A8, SNCG, SPARC, SYK, TFAP2C, TFF1, TFPI2, THBS1, THBS2, TIMP1, TIMP2, TJP2, TNFRSF10B, TP73, TWIST1, UGT1A1, WT1, XIAP

Column: supp_gkq774_Supplementary_Table_5.xls-Sheet1-Supplementary_Table_5_Histone_modifications_of_808_genes_measured_by_Iillumina_DNA_methylation_assay
Caption: Supplementary Data
Genes (250): ABCA1, ABCC5, ABCG2, ABL1, ACVR1, ACVR2B, AFF3, AKT1, APC, APOC1, APP, ARAF, BCL2L2, BCL3, BCL6, BMP3, BMPR1A, BMPR2, BRCA1, BSG, CADM1, CADM4, CASP10, CASP2, CASP3, CASP6, CASP8, CAV1, CCNC, CCNE1, CDC25B, CDK16, CDK2, CDK6, CDKN1A, CDKN1B, CDKN2A, CDKN2B, CEBPA, CHD2, CHFR, CLK1, COL4A3, COPG2, CPNE1, CRK, CSF1, CSK, CTNNA1, CTTN, CYP1A1, CYP1B1, DDB2, DDIT3, DHCR24, DKC1, DNMT1, DNMT3B, DSC2, DSP, E2F3, E2F5, EDN1, EFNA1, EFNB3, EIF2AK2, ENC1, EPHA5, EPHA7, EPHB4, EPM2A, EPS8, ERBB2, ERBB3, ERCC1, ERCC6, ERGIC3, ESR2, ETV1, ETV6, EXT1, EYA4, FANCG, FAS, FASTK, FER, FGF5, FGF9, FHIT, FOSL2, FYN, FZD7, G6PD, GADD45A, GAS1, GAS7, GLI3, GPATCH3, GPX1, GPX3, GSTM2, HDAC1, HDAC5, HHIP, HIC1, HIC2, HLA-F, HLTF, HOXA11, HOXA5, HOXA9, HOXB13, HOXB2, HOXC6, HPSE, HSD17B12, ICA1, IFNGR1, IGF2R, IL12B, IL17RB, IMPACT, IRAK1, ISL1, ITGA2, ITGB1, ITPR2, JAK2, JUNB, KDR, KDSR, KLF5, KRAS, LAMC1, LIG3, LIG4, LOX, MAD2L1, MAF, MALT1, MAP2K6, MAP3K8, MAP3K9, MCC, MCM2, MECOM, MET, MLF1, MLLT6, MME, MSH2, MSH3, MUC1, MXI1, MYB, NEO1, NES, NEU1, NFKB1, NFKB2, NOTCH2, NOTCH3, NQO1, NRAS, NUCLEOLIN, OGG1, PAX6, PDGFRA, PIK3R1, PITX2, PKD2, PLAT, PLAUR, PLXDC1, PLXDC2, PPARG, PPAT, PPP2R1B, PRDM2, PRKAR1A, PSIP1, PTCH1, PTEN, PTGS2, PTHLH, PTK2, PTK2B, PTPN6, PTPRF, PTPRG, PURA, RAD50, RAD54B, RAF1, RAP1A, RARA, RARB, RASA1, RASSF1, RBP1, RHOC, RIPK2, RRAS, SEMA3A, SH3BP2, SIN3B, SLIT2, SMAD2, SMAD4, SMARCA4, SMO, SOX2, SRC, ST6GAL1, STK11, TCF4, TESK2, TFAP2C, TFDP1, TFPI2, TFRC, TGFB1, TGFB2, TGFB3, TGFBR3, TIAM1, TJP1, TJP2, TK1, TM7SF3, TMEM63A, TNFRSF1A, TP73, TSC2, TSG101, TYK2, TYRO3, UNG, VBP1, VCAN, VIM, WEE1, WNT5A, WRN, XPC, XRCC1, XRCC2, YES1, ZMYND10, ZNF215

Column: supp_gkq774_Supplementary_Table_5.xls-Sheet1-Unnamed_1
Caption: Supplementary Data
Genes (107): ADAMTS12, ADCYAP1, ADGRE3, AIM2, ALK, AR, ASCL1, B3GALT5, BLK, BMP2, BMP6, CCL3, CCN2, CCNA1, CCND1, CCR5, CD1A, CD44, CDH11, CDH13, CHGA, COL1A1, CRIPTO, CTAG2, DCC, DIO3, DLG3, DLL1, EFNB1, EPHA8, ERG, ESR1, FANCE, FGF12, FGF3, FGFR2, FLI1, FLT1, GABRA5, GABRB3, GALR1, GDF10, GJB2, GPC3, GRPR, GUCY2F, HS3ST2, HTR1B, HTR2A, IGF1, IGF1R, IGFBP1, IGFBP3, IHH, IL11, IL16, IL1B, ITK, ITPR3, JAG1, KCNQ1, KLK10, KRT1, KRT5, L1CAM, LAMB1, MAGEA1, MAGEC3, MAPK14, MAS1, MCF2, MECOM, MGMT, MMP3, MMP9, MYCL, MYCN, MYLK, NDN, NGF, NRG1, NTSR1, OPCML, PCDH1, PDE1B, PDGFB, PGR, PHLDA2, PI3, PLG, PRSS1, RASGRF1, S100A12, SERPINA5, SERPINB2, SEZ6L, SFRP1, SHH, SLC5A8, SOX17, TEK, THBS1, THPO, TIMP1, TNC, TNFSF8, UGT1A7

Column: supp_gkq774_Supplementary_Table_5.xls-Sheet1-Unnamed_2
Caption: Supplementary Data
Genes (60): AFDN, AHR, ARHGAP9, ARNT, BDNF, BMP4, BTK, CCKBR, CCND2, CD34, COMT, CREB1, DAB2, DNASE1L1, DUSP4, EDNRB, EGR4, ELK1, ELL, EPHA3, EPHB1, EPHB6, ERBB4, ETS1, FHL1, FLT4, FMR1, FN1, GATA6, GLA, HDAC6, HIF1A, HLF, IGFBP2, IGFBP6, KCNK4, LRP2, MECP2, MLLT3, MYH11, NEFL, NTRK2, NTRK3, ONECUT2, PALM2AKAP2, PLS3, PMP22, PROK2, PTPRO, RIPK4, RUNX1T1, SFTPC, TCF7L2, TDG, TFE3, TGFA, TMEFF2, VAMP7, XIAP, ZNF264

Column: supp_gkq774_Supplementary_Table_5.xls-Sheet1-Unnamed_3
Caption: Supplementary Data
Genes (371): ABCB1, ABCB4, ABCC2, ABL2, ABO, ACTG2, ACVR1B, ACVR1C, ADGRF5, AFP, AGTR1, AGXT, ALOX12, ALPL, AOC3, APBA1, APBA2, APOA1, APOC2, AREG, ARHGDIB, ASB4, ASCL2, ATP10A, AXIN1, AXL, BAX, BCAM, BCAP31, BCL2A1, BCR, BGN, BIRC5, C4B, CALCA, CAPG, CAV2, CAVIN3, CCKAR, CCND3, CD2, CD40, CD81, CD82, CD86, CD9, CDH1, CDH17, CDH3, CDK10, CDKN1C, CEACAM1, CFTR, CHI3L2, CLDN4, COL18A1, COL1A2, COL6A1, CPA4, CREBBP, CRIP1, CSF1R, CSF2, CSF3, CSF3R, CSTB, CTAG1B, CTLA4, CTNNB1, CTSD, CTSH, CTSL, CXCL8, CXCL9, CYP2E1, DAB2IP, DAPK1, DCN, DDR1, DDR2, DES, DIRAS3, DLC1, DLK1, DMP1, DNAJC15, DSG1, DST, EGF, EGFR, ELK3, EPHA1, EPHA2, EPHB2, EPHB3, EPHX1, EPO, ERCC3, ERN1, ETS2, EVI2A, F2R, FABP3, FANCA, FANCF, FES, FGF1, FGF2, FGF6, FGF7, FGF8, FGFR1, FGFR3, FGFR4, FGR, FLT3, FOLR1, FRK, FRZB, FZD9, GABRG3, GFAP, GFI1, GLI2, GML, GNAS, GNG7, GNMT, GP1BB, GRB10, GRB7, GSTM1, GSTP1, GUCY2D, HBEGF, HCK, HDAC11, HDAC7, HDAC9, HFE, HGF, HLA-DOA, HLA-DOB, HLA-DPA1, HLA-DPB1, HLA-DQA2, HLA-DRA, HPN, HSPA2, IAPP, ICAM1, ID1, IFNG, IFNGR2, IGF2, IGFBP5, IGFBP7, IKZF1, IL10, IL12A, IL13, IL18BP, IL1A, IL1RN, IL2, IL3, IL4, IL6, INHA, INS, INSR, IRAK3, IRF5, IRF7, ITGA6, ITGB4, JAG2, JAK3, KIT, KLK11, KRT13, LAT, LCK, LCN2, LEFTY2, LIF, LIMK1, LMO1, LMO2, LMTK2, LRRC32, LRRK1, LTA, LTB4R, LYN, MAGEL2, MAPK10, MAPK12, MAPK4, MAPK9, MATK, MBD2, MC2R, MCAM, MCM6, MEST, MFAP4, MKRN3, MLH1, MLH3, MMP1, MMP10, MMP14, MMP19, MMP2, MMP7, MMP8, MOS, MPL, MPO, MST1R, MT1A, MTA1, MUSK, MYBL2, MYOD1, NAT2, NBL1, NGFR, NID1, NKX3-1, NNAT, NOD2, NOS2, NOS3, NOTCH1, NOTCH4, NPR2, NPY, NR2F6, NTRK1, OAT, ODC1, OSM, P2RX7, PADI4, PARM1, PARP1, PDGFA, PDGFRB, PDX1, PECAM1, PEG3, PENK, PGF, PLA2G2A, PLAAT1, PLAGL1, PLAU, PLSCR3, PODXL, POMC, PPARD, PROM1, PRSS50, PRSS8, PSCA, PTCH2, PTGS1, PTH1R, PTK6, PTK7, PTPRH, PXN, PYCARD, RAB32, RAN, RARRES1, RBL2, RET, RHOH, RIPK1, RIPK3, ROR1, ROR2, RUNX3, RYK, S100A2, S100A4, SCGB3A1, SEMA3B, SEMA3C, SEMA3F, SEPTIN5, SEPTIN9, SERPINB5, SERPINE1, SFN, SFTPA1, SFTPB, SFTPD, SGCE, SHB, SIRPA, SKI, SLC14A1, SLC22A2, SLC22A3, SLC5A5, SLC67A1, SLC6A8, SMARCB1, SNCG, SNRPN, SNURF, SOD3, SOX1, SPARC, SPDEF, SPI1, SPP1, SRPK3, STAT5A, SYK, TAL1, TBX1, TERT, TES, TFF1, TFF2, TGFBI, THBS2, THY1, TIE1, TIMP2, TIMP3, TMEFF1, TMPRSS4, TNF, TNFRSF10A, TNFRSF10B, TNFRSF10C, TNFRSF10D, TNFRSF1B, TNFSF10, TNK1, TRAF4, TRDMT1, TRIM29, TRIP6, TRPM5, TUBB3, TUSC3, TWIST1, UBA52, UGT1A1, USP29, VAMP8, VAV1, VAV2, VEGFB, WNT1, WNT10B, WNT2, WNT2B, WNT8B, WT1, ZAP70, ZIM2, ZIM3, ZP3
